Gene lists read by software from the paper's tables and supplementary files (Rummagene). Names were converted to human gene symbols, whatever the organism studied; row order is not kept.

Genes (117): CABLES1, PRKG1, FNDC3B, GBA1, GABRG2, OR2K2, AP4B1, BTNL2, DCC, GSTM1, TSPAN32, ARHGAP18, CD80, PLCL1, CARD11, HNF4A, NOD2, HSD17B13, GAB2, MC1R, APOA1, ARHGAP11A, DBN1, COL6A5, TSHB, OASL, TCF7L2, GCLM, F8, BLK, SASH1, PPARG, FCGR2B, PHTF1, DAGLB, SLC34A1, MAPT, BST1, GPD1, FIG4, TRAF3IP2, RBM28, NOS3, AS3MT, TNFRSF1A, DNMT1, VHLL, BMP4, CD244, HMOX1, HTRA1, IFNG, ZSCAN31, KLF12, F3, TNFRSF11A, CHI3L1, CCR9, ITGA1, NTF4, HLA-C, SLC38A10, SMARCAD1, FAM120B, SLC39A8, IFNGR1, FMN2, PKLR, MUTYH, GIPR, CCR5, MUC7, PADI4, INSR, IRF5, MS4A6A, PCSK9, MINPP1, IKZF4, CREBL2, IL23R, MLXIPL, LRFN2, RASD1, REN, TRIM58, SPINK1, CD2AP, PTPN11, SLC25A28, BCL6, NTAN1, BAX, PDXDC1, SHANK2, ATG16L1, HLA-DQA1, P3H2, BRCA2, SMAD9, RGS14, CTLA4, TGFBR2, LRP6, EGFR, PRKG2, ATP1A2, MSX1, DUSP5, XPNPEP3, KCNJ2, ARID5B, ATP11A, LENEP, ASGR1, KIR3DS1, STK11
Column: oncotarget-08-85136-s003.xls-Sheet1-Unnamed_20
Caption: genes from our previous work [12], which merges GWAS cataolg and OMIM disease genes (**Supplementary Dataset 1**)

Genes (108): NKX2-3, DCLRE1B, MINPP1, HLA-DQB1, TEX14, CXCL12, CTNNB1, USP24, NPR3, EGFR, MSX1, BEGAIN, HLA-G, F12, PLAU, NLGN3, TNFRSF11B, SCARB1, CCR5, IGF1, LPP, IFNGR1, NOD2, EPHA1, SPINK1, NFKB2, ARHGAP20, GPR19, FIG4, STK11, GABRG2, RFX4, GPD1, ACKR1, RSBN1, ZPR1, CTLA4, HMGA2, IRS1, TMEM39A, IL23R, IL12A, HNF4G, ADH1C, JMJD1C, ZNF365, HLA-DRB1, FCGR3A, CFHR5, MYC, TADA2A, CHI3L1, CTHRC1, LEF1, PSMB1, NTF4, CALHM1, ADIPOQ, PRKCD, C2, MC1R, CX3CR1, CCT3, BRCA2, BMP2, SLC25A44, APOM, FADS1, CLNK, TUBGCP3, GCKR, LMAN2, ABCB1, XPNPEP3, ARHGEF7, ITGB3, MLIP, ETV5, APOC3, SCG5, PYHIN1, DCC, DLG4, CACNA1A, CTAG2, PPARG, MSL2, CD244, IRF5, MECOM, IFNG, HLA-DRB5, GLIS3, LRIG1, GSDMB, GJD2, POMC, P3H2, MAPK10, PADI4, LCE3A, CAV1, SLC34A1, TNFRSF1A, DNMT1, OPTN, IKZF1, C1QBP
Column: oncotarget-08-85136-s003.xls-Sheet1-Unnamed_21
Caption: genes from our previous work [12], which merges GWAS cataolg and OMIM disease genes (**Supplementary Dataset 1**)

Genes (104): IFNG, STARD10, ITIH4, IL33, SPIB, PKD2L1, JMJD1C, TNFRSF11B, PCCB, CTLA4, CACNA1A, CCL11, LIN28B, CALHM2, ZPR1, SPINK1, TRIB1, VCP, ADH1C, PLAU, FTO, ITGB3, TNNI3K, IL10RB, HSPA6, CFHR5, SPATA2, TBP, GABRG2, IRF5, HHIP, NLRP12, TMPRSS6, BMP6, PRR7, HEYL, EHD3, IGSF1, POU2AF1, OPTN, FADS2, RSPO3, CYP24A1, CD5, CAV1, STK11, ORMDL3, ABCB1, DNMT1, NRAS, UCK2, FAM111B, LPP, ARAP1, SH2B1, INPP5D, BRCA2, DIO1, CCDC62, CD244, HLF, MSR1, GRK6, CASP10, RNF6, ABCC2, CTNNB1, HIPK1, MC1R, NOD2, CDKN1B, IRF6, SLC25A26, COMT, FUT2, CXCL12, SLC34A1, XPNPEP3, ANGPTL3, TGFBR2, RAD51C, HLA-DRB1, STAT5B, HDAC9, PTPN22, LAMB1, PHOX2B, TNFRSF1A, FIG4, MLXIPL, ACTC1, TOMM40, BACH2, DUSP14, NRBF2, PPARG, APOA4, CX3CR1, C3, TRIM66, ABCF2, KCNQ5, CPNE8, ADIPOQ
Column: oncotarget-08-85136-s003.xls-Sheet1-Unnamed_22
Caption: genes from our previous work [12], which merges GWAS cataolg and OMIM disease genes (**Supplementary Dataset 1**)

Genes (91): CALHM3, LHX3, CFHR5, GSDMB, TRMT6, PSMD3, CXCR1, SIM1, CAV1, OR10Z1, MSH2, EBF1, DKK1, CD6, F11, IGSF1, MSR1, DRD3, CX3CR1, HCRT, NRAS, DRAM1, CTLA4, XRCC3, SLA, TP53, FADS3, PTPN22, STAT3, PFDN4, IL2, MAP2K5, APOA5, IFNG, IL23R, ATG16L2, HIP1R, PPARG, IRF6, PTCH1, BACH2, PCDH20, DLG5, TNFRSF11B, F12, TIMP3, PMAIP1, TFPI, ADGRG6, PLCL2, AKAP11, PTPN2, PLAU, NFKB1, SYNRG, BTNL2, DAZL, TJP2, SLC30A8, ABHD12, METAP1D, BRCA2, THADA, APOE, DPYSL5, SPINK1, CETP, SLC14A2, NLRP12, NLRP3, ZPR1, KLHL8, CASP8, GLT8D2, TGFBR2, MEF2C, IGF2BP2, DOCK7, CACNA1A, FAM111B, CD244, NHERF1, XPNPEP3, TMEM108, MAPT, FCGR3B, IL10RB, CCL11, REEP3, A1CF, OPTN
Column: oncotarget-08-85136-s003.xls-Sheet1-Unnamed_23
Caption: genes from our previous work [12], which merges GWAS cataolg and OMIM disease genes (**Supplementary Dataset 1**)

Genes (91): IFNG, FCHSD2, SPINK1, CFHR5, SLC30A8, GALNT2, SFTPA2, CENPE, HLA-DPB1, NPHP3, IRF6, CD86, CASP7, CXCL12, FGF9, GABRA1, GPRC6A, HNMT, MANBA, BLK, IL21, XRCC3, MSH2, PHOX2B, CHRNA3, TP53, ALG1, AHSG, GALNT10, SCN1A, TYK2, NRAS, SIM1, TGFBR2, RPS6KA4, ADAM19, BRCA2, NHERF1, FOXE1, LIPC, GOSR2, CD34, GINS1, PLAU, PTPRR, ASAH2, CACNB2, PBXIP1, HNF1A, FTO, SYN2, PFN3, PTCH1, CETP, CCL19, PCSK1, SDC3, CNNM2, EIF3H, STAT5A, DLX1, IGSF1, NME8, XPA, GCM2, ANAPC1, LIPG, FAM13A, OVOL1, POC5, ADAD1, IFNAR2, HCRT, MAPT, CDKN2B, MECP2, MYO9B, OR6Y1, PLEC, DDX52, CSF3, HLA-DRB1, HLA-DRA, VPS33B, APOE, OPTN, DRD3, PPARG, BTNL2, LZTS1, FCRLA
Column: oncotarget-08-85136-s003.xls-Sheet1-Unnamed_24
Caption: genes from our previous work [12], which merges GWAS cataolg and OMIM disease genes (**Supplementary Dataset 1**)

Genes (89): PTGDR, ALG14, PTPN22, FTO, IRF6, TNFAIP2, HLA-DQA2, VEGFA, CETP, AGER, SPTA1, LZTS1, ARHGAP1, CANX, SGCG, SFTPA2, APBB2, SCGB1D2, CD151, APOA5, CD44, MYC, UBQLN2, CNNM2, CXCL12, ACTL9, LDLR, RPL27A, PRSS2, SIX6, PDX1, ZCWPW1, DRD3, PTCH1, PSMG1, SDC3, SFMBT1, DLX2, NRAS, LPL, HCRT, MAPT, TERT, NKX2-5, SPAG17, HLA-DQA1, MSR1, IL4R, CAV1, CCL21, IL12B, NHERF1, PHOX2B, RNASET2, FETUB, TP53, HNF1B, CLEC16A, CYP17A1, DLK1, BLTP1, MSH2, MED24, APOB, AADAT, FOXE1, BMAL1, VIPAS39, TBC1D3F, MYO9B, IRGM, NLRP12, NRG1, EGFR, PMVK, SLC9A3, CATSPER3, HBS1L, PYGB, MECP2, DCC, KCND3, CFHR5, SATB1, HLA-DRB1, OPTN, IRF1, GABRA1, SCN1A
Column: oncotarget-08-85136-s003.xls-Sheet1-Unnamed_25
Caption: genes from our previous work [12], which merges GWAS cataolg and OMIM disease genes (**Supplementary Dataset 1**)

Genes (86): IRF5, CFHR5, CXCR1, INA, TNPO3, IL4R, KIF3A, IRF6, TYR, FOXO1, NRAS, MUSTN1, MYO9B, CYP17A1, CELF1, RBM6, TNFAIP3, GATA3, LPCAT2, RRN3, IL12B, OPTN, FEZ1, NFE2L3, HLA-DQB1, EGFR, BUD13, FANCL, MATK, SLC45A3, APOE, UBQLN2, TBC1D3, HLA-DPB1, SDC3, PPP1R3B, MAPT, PRKAG2, CD2, LGALS2, MAML1, MSR1, CIITA, XYLB, GCKR, GABRA1, MYC, NT5C2, IRGM, SHISA6, VEGFA, APBB2, DCC, PCSK5, APOC1, CEP43, NME1, SCN1A, SFTPA2, KIF21B, NHERF1, AXIN1, MYB, PRSS2, PDIA5, TP53, SHANK3, VIPAS39, PMAIP1, NLRP12, LRP1, IL21, PYGO2, HTR2A, PPT2, MOG, PITX1, MECP2, CDKN2A, HRG, MSH2, KCNK3, NKX2-5, APOA5, GALNT2, HDAC3
Column: oncotarget-08-85136-s003.xls-Sheet1-Unnamed_26
Caption: genes from our previous work [12], which merges GWAS cataolg and OMIM disease genes (**Supplementary Dataset 1**)

Genes (90): BMP2, TNFSF4, MRPL45, IL10, PTEN, OPTN, NME1, RTL1, IRGM, IL12B, CYP24A1, SHC1, IRF6, EDNRA, BCL10, VEGFA, TSHR, CD151, NKX2-5, ARSA, TMEM18, APOC1, AGRP, CIITA, IL6R, GPRC5B, HLA-DQA1, HSD17B13, TBP, THRA, VIPAS39, WWOX, KCNK3, GABRA1, NEGR1, SCN1A, CFHR5, CDKN2B, UBQLN2, LRP8, HLA-B, NT5C2, ITPR1, HTR4, HLA-DOB, GSK3B, PLCG2, KNG1, TERT, CTRC, SLC22A4, RNF6, CCL3, WDR72, HLA-DRA, OR4S1, BRAF, ODF1, NUCKS1, SCN5A, PTCH2, ZNF365, FERMT2, PRDM14, CAPNS2, DIP2B, HLA-DQB1, TNFAIP3, RORA, MECP2, MLH1, MOG, TNFRSF10A, PIP5K1B, PAQR9, LRPAP1, TJP1, IKZF4, SMAD4, SLC1A4, FTO, SDC3, SORL1, FNDC3B, ACVR2B, CD226, GH1, TRIM58, MTHFR, MUC5B
Column: oncotarget-08-85136-s003.xls-Sheet1-Unnamed_27
Caption: genes from our previous work [12], which merges GWAS cataolg and OMIM disease genes (**Supplementary Dataset 1**)

Genes (88): PRKN, CTRC, GCKR, MYH7, OPTN, TBP, SMAD3, BRAF, RFC4, GABRB3, CASS4, LIPC, BCL11A, NT5C2, TAGAP, LRP8, INTS12, MYL2, HAS1, SCN5A, KLF10, RASA1, PTEN, TFAP2B, BCL10, EXOG, NKX2-5, APOC2, WWOX, NFKBIL1, IL4R, IGF1R, TP63, SLC50A1, KIF1B, CD28, NETO1, KLF6, AGRP, MAP3K1, MECP2, ATF1, G6PC2, EFEMP1, TNNI3K, MRPL33, HEATR3, SLC22A4, VIPAS39, TNFRSF13B, DKKL1, MICA, PLCG2, CD151, DIO3, SCN1A, IRF5, BLTP3A, GPR179, CCL3, RAB29, UBQLN2, CDH8, ZNF365, IL13, PABIR1, PSMB9, SORL1, NR1D1, PARN, IRGM, IL20, TERT, KCNK3, ASB10, ATXN2, MLH1, RTN4R, CD276, SFTPA1, F2R, CARD11, SMAD4, IL7R, ACTC1, SH2B3, SLC30A8, CPT1B
Column: oncotarget-08-85136-s003.xls-Sheet1-Unnamed_28
Caption: genes from our previous work [12], which merges GWAS cataolg and OMIM disease genes (**Supplementary Dataset 1**)

Genes (83): MIF, SLC41A1, FADS2, UBE2Q2, MUC21, PRKN, SCN1A, NPNT, GREM1, BAK1, ERBB2, ADAMTS3, WDFY4, GOLGA8B, WWOX, RPL13A, PADI4, KLF6, RTN4R, PLTP, HLA-DQB1, PTPN22, LZTS1, MLH1, PTEN, FBXO15, GABRB3, OCA2, PLCG2, IL10RB, VCP, SCN5A, AKAP13, IGF1, LRP8, DYNLRB2, MECP2, ACOXL, PCGF6, CFI, IL23R, ATXN2, VPS13C, HLA-C, NLRP3, IL4R, ZBTB7B, KCNMB1, PROCR, TNFSF15, MET, MYH11, WFS1, ADIPOQ, ASB10, GNA12, SORL1, BTNL2, CFTR, LINGO2, NKX2-5, TP63, CD40, SIGMAR1, GSDMA, SMAD4, SH2B3, MCM3AP, PRF1, SOCS7, TBP, TERT, HLA-DRB5, AGRP, IL19, TRMT11, HDGF, TGFBR2, EVI5, MEF2C, SNX13, CSK, CCL3
Column: oncotarget-08-85136-s003.xls-Sheet1-Unnamed_29
Caption: genes from our previous work [12], which merges GWAS cataolg and OMIM disease genes (**Supplementary Dataset 1**)

Genes (75): ACAD10, TTYH3, COL10A1, IL2RB, NFAT5, ETS1, NOS3, PPP1R3B, UCP3, KIF1B, PMS2, MARF1, PMVK, PRPS1L1, NRG4, TAF1, PTEN, LZTS1, EDNRA, MICB, CD209, ETV5, PRF1, SLC5A5, IRF1, PDCD11, NKX2-5, PPM1K, LRRK1, RASA1, TERT, LTA, IL24, IFIH1, CCL3, CACNA1H, GCKR, SYN2, RPS11, SLC12A9, TFE3, HERC2, PM20D1, IL6, SCG5, MYC, TP63, OLFM4, IGF2, SMAD4, CD151, HLA-DRB1, FES, PTPN2, MECP2, DACH1, BAK1, SIGMAR1, CFTR, AGRP, IL10RB, WDR36, NLRP3, IRS1, ABCG5, CDK2, PADI4, PRKN, ARHGAP23, A2M, THRB, TET2, EXTL2, ERBB2, ACAN
Column: oncotarget-08-85136-s003.xls-Sheet1-Unnamed_30
Caption: genes from our previous work [12], which merges GWAS cataolg and OMIM disease genes (**Supplementary Dataset 1**)

Genes (79): KIT, CDK6, CD151, UFSP1, ADRB2, RASA2, ASCL1, A2M, PMS2, SOX9, MLXIPL, CD209, CHSY1, DAGLA, TP63, APOL2, UBE2E2, SMAD4, CFTR, RABEP2, TFE3, LTA, HRAS, TNFRSF14, CABLES1, WDR36, CDKAL1, MNS1, UBE2Q2, MC1R, LRRN2, PTK2B, SIGMAR1, KIF1B, PRKN, DLD, PLA2G7, ADAM29, IL36R, AFF1, FCGRT, HNF4A, GSTCD, PAX8, CCL3, SFXN2, LAMA5, HERC6, MEIS1, DNAJC27, FEZ1, RASA1, ABCG8, PIGR, GPR65, DENND1B, MECP2, CTLA4, BRIP1, OVOL1, UCP3, NLRP3, JAG1, SPPL2A, EPHX1, GCKR, INS, IL6, ALDH2, CARMIL1, KLF6, COL8A1, IRGM, SEC16B, SLC5A5, IL10RA, TNF, CACNA1H, TERT
Column: oncotarget-08-85136-s003.xls-Sheet1-Unnamed_31
Caption: genes from our previous work [12], which merges GWAS cataolg and OMIM disease genes (**Supplementary Dataset 1**)

Genes (79): IL10RA, TNF, HOXD1, IKZF1, HMG20A, APOL4, ERBB2, SUFU, IRGM, PMS2, PRDM13, CEP57, MAD1L1, CHD8, ADRB3, CPN1, ALK, MPP3, WWOX, PARP11, NGF, KIT, TP63, APOB, ADRB2, PTPN22, ACE, AKT1, TNS1, ATP8B1, CRB1, CHMP2B, IL6, MITF, SORL1, HLA-B, KANSL1, KRAS, CPS1, TFRC, UBQLN2, IL2, IRF5, TAF1, HHEX, CCL3, FILIP1L, MMEL1, TOB2, RAB3C, RPTOR, CACNA1H, TNXB, FEN1, CDSN, RCN3, CYP4V2, MDM4, WDR36, RAD54B, MET, GOLGA5, MAP2K5, ADRB1, PLCL1, MAPKAPK2, RFX7, HNF4A, HLA-C, BANP, TSHR, TNFSF8, SCN5A, NLRP3, SLC5A5, HMGA1, MAP4, LTBP3, TOMM7
Column: oncotarget-08-85136-s003.xls-Sheet1-Unnamed_32
Caption: genes from our previous work [12], which merges GWAS cataolg and OMIM disease genes (**Supplementary Dataset 1**)

Genes (71): IRGM, FCMR, SLC7A9, SLC24A4, TAF5, SUFU, MED13, CTNNB1, NEDD4L, SCN5A, PRCC, HFE, CD209, TAF1, MSH6, IL6, MSL2, PLA2G7, ELF1, IL12B, NLRP3, WWOX, ADRB1, IRS1, GOLGA5, HLA-DOA, MYOC, CFLAR, DAB2, KLKB1, DAO, PIK3C2B, RUNX3, KRAS, BACH2, GABRD, TP63, HOXD3, TSHR, KIT, TPO, RORA, RAD54L, GP2, ADRB3, PID1, MFAP2, ESR1, CADM2, ZMIZ1, HLA-DRB5, MITF, CARTPT, MAD1L1, PRKN, MCHR2, RAB3IL1, UBQLN2, PDE4D, FGFR3, HLA-C, IER3, CPS1, ACKR1, ZNF469, BAZ1B, PSORS1C1, ALK, FGF23, EBF1, TNPO3
Column: oncotarget-08-85136-s003.xls-Sheet1-Unnamed_33
Caption: genes from our previous work [12], which merges GWAS cataolg and OMIM disease genes (**Supplementary Dataset 1**)

Genes (74): PTPN1, CEP89, RIN3, RAD54L, ENPP1, PRKD2, NSF, TBX3, ATP5MK, INS, FOXQ1, ADRB1, OLR1, DDR1, HGF, FAM13A, BTNL2, SH2B1, FUT2, MLXIPL, CD209, KRAS, MSH6, WWOX, ACE, GJA5, SUFU, NAT2, TBX21, PLEKHA6, CCL2, TTC32, TSPAN33, ELF1, PTGER4, FGG, TPO, GABRD, PSORS1C2, TP63, CYLD, CELSR2, CASP8, IRGM, NLRP3, THRA, IL22RA2, DAO, SCGB3A2, FRS2, FGF6, PRKN, PRCC, ADCY5, TAF1, SLC17A3, PFN3, UBQLN2, KAT5, PLEKHA7, MYOC, FGFR3, CHMP2B, CARTPT, CTNNB1, HOXB5, ESR1, PLEK, HS3ST3B1, KLHDC8B, RASSF5, PTPN22, CMYA5, SALL1
Column: oncotarget-08-85136-s003.xls-Sheet1-Unnamed_34
Caption: genes from our previous work [12], which merges GWAS cataolg and OMIM disease genes (**Supplementary Dataset 1**)

Genes (68): PABPC4, PXMP4, NCOA4, STK11, HLA-C, SNCA, FGA, ATXN2, ENPP1, PMP22, PTCH1, RASGRP3, OLR1, FH, CCHCR1, RANBP9, KCNMA1, RANBP6, IL7R, IRS2, GJA5, ESR1, CHMP2B, UBQLN2, TP63, IL10RB, STRN4, PSRC1, ERBB3, MDFIC, MSH6, THRA, PIK3CG, DAOA, PPP1R15B, ADCY3, MICU2, GABRD, PTEN, MYOC, CCR4, DCDC1, KLF14, SCGB3A2, ARHGAP45, CHEK2, CHD8, F12, SLC25A15, APOBR, SLC16A8, FGF5, PRKN, HFE, JRKL, WDR35, BNC2, CTNNB1, TDRD12, MC4R, TPO, TBX21, NLRP3, MICAL3, COG6, FTO, PDXDC1, WBP1L
Column: oncotarget-08-85136-s003.xls-Sheet1-Unnamed_35
Caption: genes from our previous work [12], which merges GWAS cataolg and OMIM disease genes (**Supplementary Dataset 1**)

Genes (70): DHH, IRF8, CSH1, RAB3GAP1, TNFSF4, CCL2, TG, BEST1, TGFBR1, EIF4E, LACTB, MAD1L1, SLC22A4, NCAM2, CCND3, CHEK2, MAML2, GRK6, SH2B3, ARHGEF5, STK11, PFN1, CD80, GABRD, CPS1, SNCA, KCNK18, DDT, GUCY1A1, NCOA4, MYOC, PCSK2, BCL7B, PTPN11, GJA5, PLRG1, GRIN3B, AKT1, IL10RB, GSDMA, IL33, SULT1A2, TNIP1, ACKR1, HLA-B, PTGER2, PIK3CA, COL4A2, TNF, FOSL2, TGFBR2, RAD51AP1, PRKN, HLA-C, LRCH1, SIGMAR1, SLC16A11, DNER, ENPP1, PTEN, PEPD, CTLA4, WBP4, WASL, PROX1, MPO, FH, KRAS, ATG16L1, CASP10
Column: oncotarget-08-85136-s003.xls-Sheet1-Unnamed_36
Caption: genes from our previous work [12], which merges GWAS cataolg and OMIM disease genes (**Supplementary Dataset 1**)

Genes (66): IL6, STK11, ALPK1, KDM3B, MAF, CYS1, SIGMAR1, GCKR, SLC16A13, PFN1, ELOVL2, HLA-DQB1, CATSPER3, KCNK18, ARHGAP42, CLCN2, DDTL, CXCL2, MRM2, PIGV, PTEN, ENPP1, SMAD3, PIK3CA, NXPE1, TNFSF4, SLC22A4, DNM3, MYOC, THRA, MALT1, JAZF1, TNF, ATG16L1, NOBOX, FTH1, DTNBP1, POGLUT1, CLEC16A, IL10RA, RAD51B, LCAT, FH, CEACAM16, CXCR5, IRAK3, CCL2, DLEC1, TMEM171, PRDM1, PIK3CB, ABCC9, BLMH, ZFPM2, DCHS2, BRCA2, IL17D, CHEK2, SNCA, CASP10, CNTLN, NCOA4, BABAM2, EIF4E, SLC22A2, STAT3
Column: oncotarget-08-85136-s003.xls-Sheet1-Unnamed_37
Caption: genes from our previous work [12], which merges GWAS cataolg and OMIM disease genes (**Supplementary Dataset 1**)

Genes (59): IL10RA, IRAK3, TMEM60, ADAMTS9, LTBP2, PHF11, ATXN2L, NXPE4, DNASE1L3, PCBD2, PTPN2, ERBB4, ENPP1, KCNK18, PLEC, DTNBP1, HLA-DQA2, GRHL1, REL, SLC44A1, SYCP2L, TNFSF4, EIF4E, ERC1, SOX11, NR0B2, BRCA2, GNAS, RNASET2, LILRA3, NGFR, CASP10, SLC22A5, PRKCH, EEF1AKMT1, IL10, MAPK1, SIGMAR1, PPP1R37, PTEN, PPP1R3B, HBS1L, PCM1, ATAD5, DLC1, NRXN2, TGFBR2, MIF, TRIB1, GSTT1, ATG16L1, CDS1, NUDT1, SNCA, ATG5, CLCN2, GSDMB, BTNL2, BACH2
Column: oncotarget-08-85136-s003.xls-Sheet1-Unnamed_38
Caption: genes from our previous work [12], which merges GWAS cataolg and OMIM disease genes (**Supplementary Dataset 1**)

Genes (57): SNX8, IKZF1, PTPN22, ATP2B1, MS4A4A, MYC, KCNK18, ITPKA, TGFBR2, MERTK, SLC22A4, CEP43, B3GLCT, RPL10, ABCC9, MAP3K7, ENPP1, EDN3, PHF11, INHBB, IKZF3, IL6, GSTT2B, CHEK2, LTBP3, TNKS, RASSF1, KCNJ2, ERBB4, TUFM, IRAK3, LEP, FKTN, BRCA2, GIGYF2, IL10, RSBN1L, PINX1, ITGA9, LIPC, HFE, CHMP2B, MYB, AK3, ABCB1, IYD, HOXB5, CLCN2, HRAS, KLF11, PCM1, LEPR, CENPO, CCL2, UBASH3A, FUBP3, ABHD6
Column: oncotarget-08-85136-s003.xls-Sheet1-Unnamed_39
Caption: genes from our previous work [12], which merges GWAS cataolg and OMIM disease genes (**Supplementary Dataset 1**)

Genes (51): CCR6, NHERF1, SOX9, LPL, PACS1, CLCN2, NFATC2, RPL10, BRCA2, NFAT5, LTBP2, PDE8A, TGFBR2, MIF, MYC, ADCY3, PLA2G6, MTCH2, SANBR, IL10, GALNT3, RAP1B, CD33, GPSM1, CITED2, FSD1L, MMEL1, PXK, ALOX5, PIK3CA, IYD, NDUFAF1, PLCB1, LIPG, TRIM24, CDKN2A, ENPP1, TNXB, DCLRE1B, ABCC9, PHTF2, NKX2-5, ABCB1, MECOM, PTGDR, LRRC18, PPP2R1B, MLLT10, PTPRK, IL6, HFE
Column: oncotarget-08-85136-s003.xls-Sheet1-Unnamed_40
Caption: genes from our previous work [12], which merges GWAS cataolg and OMIM disease genes (**Supplementary Dataset 1**)

Genes (56): PTGDR, HFE, HIP1, PLTP, CCL3L1, CLCN2, DUSP9, POMC, MLH3, NUSAP1, EGFR, ABCA1, PIK3CA, NDUFS3, RRM2, TGFBI, IKZF1, CHMP2B, GGT1, NABP1, KCNMA1, RPL10, LTBP2, RERE, FOXF1, TAL2, BRD3, MAF, ENPP1, IL6, GATA3, GHRL, TRIM24, ADRB2, ADAM30, GIGYF2, DNAJC1, THEMIS, GRB14, KRAS, SLC15A4, GPATCH1, LPL, ALS2, IYD, BRCA2, DPYD, NUP107, EOMES, MPV17L2, ABCC9, NAT9, NOTCH4, WDR37, IL10, MTHFD1L
Column: oncotarget-08-85136-s003.xls-Sheet1-Unnamed_41
Caption: genes from our previous work [12], which merges GWAS cataolg and OMIM disease genes (**Supplementary Dataset 1**)

Genes (57): CDH1, GHRL, HFE, ALS2, HIC2, PTEN, COLGALT2, GGTLC2, TRIM24, CACNA1C, CAV2, CHMP2B, JMJD1C, ZNF462, FOXA1, ACVR1B, UBE2E3, ZMIZ1, HLA-A, KRAS, TNKS, CDKN1A, MYC, RPL10, RSPO3, HTRA2, CACNB4, HLA-C, CELF1, COBL, MUC7, ERBB2, APOA1, ARF5, PTGDR, IL10, TCF7L2, MLH3, ETS1, HOXC6, UCP1, SCN1B, SLC6A13, GAB2, FOXF1, DUOXA2, LRP1, ITGAL, TAF1B, IL6, SLC35E3, TGFBI, RPL6, SPRED2, FASLG, ACTL6B, LTBP2
Column: oncotarget-08-85136-s003.xls-Sheet1-Unnamed_42
Caption: genes from our previous work [12], which merges GWAS cataolg and OMIM disease genes (**Supplementary Dataset 1**)

Genes (53): CYP1B1, IDUA, CDH1, INSR, IL1R2, KRAS, OLIG3, PTEN, HACE1, UCP1, APOC3, REST, FAT1, SLC9A9, HLA-G, TTC6, LRP4, ZFP90, PTPN11, NPSR1, KCTD15, PAX4, ACVRL1, CDKN2A, PPARGC1B, RYBP, ANO7, WNT11, TFR2, HGF, EPCAM, PFN1, DUOXA2, TIMD4, TRIM24, HFE, NLRP6, MSRA, ETS1, UBE2L3, FOXF1, CACNB2, IL10, FADS1, GLIS3, POLD3, SCN1B, MAGT1, CDK6, TNFSF18, ALS2, HTRA2, TGFBI
Column: oncotarget-08-85136-s003.xls-Sheet1-Unnamed_43
Caption: genes from our previous work [12], which merges GWAS cataolg and OMIM disease genes (**Supplementary Dataset 1**)

Genes (47): PRKAG2, SND1, INSIG2, NCOA5, HLA-DRA, CYP1B1, CDKN2B, NCOR1, HTRA2, GMNC, CACNB4, SOX5, CDH1, APOA4, SLC6A12, ALS2, UCN, NPSR1, SLC9A9, TRIB1, SHROOM2, L3MBTL3, OVOL1, ALDH2, IL18RAP, CCL3L1, PTEN, PCSK1, SLC34A2, CIITA, FADS2, NSUN6, CCL11, TRIM33, SECISBP2, CALM3, MTNR1A, FEN1, TLR3, MPO, FAIM2, IRF5, PFN1, PPARGC1B, ATG4B, CST3, SCN1B
Column: oncotarget-08-85136-s003.xls-Sheet1-Unnamed_44
Caption: genes from our previous work [12], which merges GWAS cataolg and OMIM disease genes (**Supplementary Dataset 1**)

Genes (52): APOA5, TPH2, SECISBP2, JAG1, HTRA2, PROCR, SNX32, ERBB4, TRIM33, BCAS3, FADS3, PCSK1, CD69, HLA-DQA1, MAGT1, OPA1, SFTPA2, ASAH1, WDR72, KRAS, PAXIP1, HNRNPA1, PXK, TSNARE1, SLC22A3, TGFBI, STK32B, BOK, EPCAM, POLR2B, SP140, IL18R1, CDH1, CCL11, VEGFA, SGCG, TLR3, NRXN3, PTEN, ALOX5, NPSR1, NBN, SCN1B, CACNB4, CST3, PPARGC1B, ST7L, POPDC1, CD40, SOCS1, CBL, RCL1
Column: oncotarget-08-85136-s003.xls-Sheet1-Unnamed_45
Caption: genes from our previous work [12], which merges GWAS cataolg and OMIM disease genes (**Supplementary Dataset 1**)

Genes (51): PYY, SFTPA2, PLA2G6, CFL1, POPDC3, GATA3, CD9, HNRNPA1, BCAS3, CCL11, GPRC5B, MC4R, C9, ATG16L1, MAP3K8, UTS2B, TGFBI, IL1R1, HSP90B1, KCNMA1, ZNF664, MYNN, SLC1A1, OPA1, ABO, SNX19, PPARGC1B, SPRYD4, IRF5, TPH2, IL2RA, ME2, PAXIP1, SACS, EPCAM, CLEC16A, CAPZA1, SCN2B, LHFPL3, TRIM33, IGFBP7, IL27, OPCML, UQCC1, JUND, ERBB4, ATP1B1, NFKBIZ, THRB, HNMT, NPSR1
Column: oncotarget-08-85136-s003.xls-Sheet1-Unnamed_46
Caption: genes from our previous work [12], which merges GWAS cataolg and OMIM disease genes (**Supplementary Dataset 1**)

Genes (49): WWOX, STC1, SLC1A1, THRB, ORMDL3, INPP5D, GRIA1, GRK5, FRK, GHSR, C9, ICOSLG, USF3, TLR3, SFTPA2, ENPEP, RBM17, SLC8A1, ME2, CIMAP1B, TRIM33, DTYMK, HNRNPA1, SCN2B, IL23R, NPSR1, GLS2, PYY, TGFBI, MLXIPL, TBX2, MTAP, IL33R, CCDC50, MUS81, GRHL2, LPA, IL2, LEP, RHPN2, PAXIP1, CCL11, OPA1, CEP250, IQCK, VWF, IL12B, TPH2, EPCAM
Column: oncotarget-08-85136-s003.xls-Sheet1-Unnamed_47
Caption: genes from our previous work [12], which merges GWAS cataolg and OMIM disease genes (**Supplementary Dataset 1**)

Genes (49): CX3CR1, CETP, TBX3, TLR3, SKIC2, ORC4, PSEN1, PCSK1, OLFML2B, FARP2, NPSR1, IL12B, SCO2, HK1, CDH1, LEP, EPCAM, DCN, DOT1L, SLC9A4, PTGES3, KCNQ1, IL36R, C9, SKOR1, PITPNB, HLA-C, MUC5B, TXK, SLC1A1, ITGAX, PRKAR1A, GLIS3, MOGAT2, THRB, LIPA, PDGFB, DRD5, HLA-DRB1, CD82, PLA2G6, SETX, KLHL42, NTN4, ADA, MAU2, SLC2A1, RASGRP1, ALS2
Column: oncotarget-08-85136-s003.xls-Sheet1-Unnamed_48
Caption: genes from our previous work [12], which merges GWAS cataolg and OMIM disease genes (**Supplementary Dataset 1**)

Genes (52): DCN, LEKR1, IFNGR2, RFT1, NR0B2, BANK1, KCNQ1, CX3CR1, EGF, PRKAR1A, GLIS3, BAZ2A, CILP2, SCHIP1, HNF4A, BMP4, GZMB, SLC35F1, TAT, SLC39A8, NCR2, PLA2G6, TEC, ALS2, IRGM, CNNM2, SLC2A1, NKX2-3, ACVR2A, CXCL12, IL12B, CCL11, PLEK, APOC1, HDLBP, THRB, BRCA2, DGAT2, IFIH1, NCAM2, MAP3K8, CHI3L1, PRKCQ, CD82, CFB, EPCAM, SFTPA1, FBLN5, LEP, DRD5, SLC1A1, SHROOM3
Column: oncotarget-08-85136-s003.xls-Sheet1-Unnamed_49
Caption: genes from our previous work [12], which merges GWAS cataolg and OMIM disease genes (**Supplementary Dataset 1**)

Genes (48): SETX, LEP, IL23R, PLA2G6, PLN, LEPR, KCNQ1, APOE, CACNA1C, CHI3L1, SLC67A1, SLC2A1, FBLN5, TBL2, ALS2, SLC10A4, ANKS1A, CTSH, COL8A2, CASZ1, NR0B2, RPH3A, CCDC158, HP, GALNT12, N4BP2L1, LIN7C, UBASH3A, IL13, PRKAR1A, IRGM, BLTP1, DRD5, PTPRK, CX3CR1, PCDH9, CD82, NRG1, B3GNT4, ZNF367, GATAD2A, IKZF3, CCL11, KIAA0319L, CCNQ, STAT1, MVK, IL2RG
Column: oncotarget-08-85136-s003.xls-Sheet1-Unnamed_50
Caption: genes from our previous work [12], which merges GWAS cataolg and OMIM disease genes (**Supplementary Dataset 1**)

Genes (44): GMIP, HMGCR, IL6ST, SETX, CX3CR1, FOS, FBLN5, JAZF1, CCND2, SYN3, MAPT, CNOT1, MEN1, KCNQ1, STK25, C1QTNF6, PTPN11, ZPR1, CD82, HLA-C, STAT4, IRGM, LEPR, CSF3, ALS2, BCHE, COL8A2, LAMA1, N4BP2L2, GALNT12, PLA2G6, SLC67A1, THEMIS, FCGR2A, CHI3L1, ADAD1, STC1, SFTPB, INHBB, OR4C46, PPARG, CDH13, CYP17A1, HPR
Column: oncotarget-08-85136-s003.xls-Sheet1-Unnamed_51
Caption: genes from our previous work [12], which merges GWAS cataolg and OMIM disease genes (**Supplementary Dataset 1**)

Genes (43): CSK, SFTPB, LEPR, SLC4A11, PDGFRB, HNRNPA1, IL20RB, APOC3, SLC2A1, PPARG, DHX38, GATM, SLC67A1, SF1, FUS, CX3CR1, LPP, IRGM, ARG1, APOA5, LINGO2, IL31RA, HAPLN4, PRKAR1A, FBXO7, KITLG, NRG1, FCGR2B, CFAP251, SLC11A1, POLD1, FBLN5, PABPC4, KCNQ1, HLA-B, PAX9, GINS3, APOE, CYP1A1, CHI3L1, THAP4, MARK3, APP
Column: oncotarget-08-85136-s003.xls-Sheet1-Unnamed_52
Caption: genes from our previous work [12], which merges GWAS cataolg and OMIM disease genes (**Supplementary Dataset 1**)

Genes (44): CX3CR1, LEPR, FUS, MBL2, RGS1, ABCC4, HSPA6, PLA2G7, NPC1, IRF8, SLC2A1, APOA4, KCNQ1, EPOR, PDE3A, LPAR2, GLTPD2, IRF1, ATP6V1A, APOE, CSAD, FGFR3, ULK3, IL10RB, TMEM160, RAX2, MAP4K2, NDRG4, SFTPB, SLC4A11, POLD1, MC3R, SLC25A21, HNRNPA1, FBXO7, ANK1, ADH1B, PPARG, PRKAR1A, SH2B3, AFG2B, CPEB4, CXCR2, IL2RA
Column: oncotarget-08-85136-s003.xls-Sheet1-Unnamed_53
Caption: genes from our previous work [12], which merges GWAS cataolg and OMIM disease genes (**Supplementary Dataset 1**)

Genes (42): SST, PYGM, UMOD, IL10RB, ATXN2, SLC30A7, SHANK3, HNRNPA1, IRF1, IL10, APOC3, TM4SF5, SLC2A1, MC3R, PEPD, MPP7, ZC3H4, LIN28B, RAX2, SLC38A7, MAF, BUD13, IL6R, PSEN2, PPARG, BOC, RAB5B, CXCR1, HLA-C, C4A, AR, SFTPC, FGFR3, FBXO7, SH2B3, FUS, RAD51B, APP, ADH1B, KCNE2, CCDC6, POLD1
Column: oncotarget-08-85136-s003.xls-Sheet1-Unnamed_54
Caption: genes from our previous work [12], which merges GWAS cataolg and OMIM disease genes (**Supplementary Dataset 1**)

Genes (46): ADH1C, BAZ1B, VCAM1, PPARG, SETX, DRD4, PTER, SLC6A14, IL19, PNKD, ACSM5, FBXO7, PSORS1C1, PGS1, EFHC1, FURIN, FUS, APOA1, PLA2G7, SHANK3, FANCL, RAX2, IRAK1, KCNE2, C4A, NTAN1, POLE, ITPK1, PIK3CA, USF3, SFTPC, RBM43, IL10RA, GOT2, APP, CCDC6, FNTB, NDUFA13, SUOX, PSEN2, MC3R, PRKCD, RASGRP2, AR, CCDC88C, EPB41L1
Column: oncotarget-08-85136-s003.xls-Sheet1-Unnamed_55
Caption: genes from our previous work [12], which merges GWAS cataolg and OMIM disease genes (**Supplementary Dataset 1**)

Genes (39): PKDCC, IRF4, MAX, SFTPC, RND3, PBX4, PIGV, XBP1, SCGB3A2, POLE, KCNE2, SHANK3, PSEN2, CDC42BPG, COL4A1, SIM1, PRRC2A, SP140, LDLR, IKZF4, PIK3CA, RAX2, FBXO7, ASF1A, AR, PUS10, BCL7B, CAMK1G, NFKBIL1, CCDC91, PPARA, C4A, ADH1C, GP2, VAPB, CADM2, SLC6A14, IL10RA, ARPC2
Column: oncotarget-08-85136-s003.xls-Sheet1-Unnamed_56
Caption: genes from our previous work [12], which merges GWAS cataolg and OMIM disease genes (**Supplementary Dataset 1**)

Genes (40): ABCA3, PRKD1, XBP1, PSEN2, GPR35, PTPN22, APOE, NR0B2, SDC3, SLC6A14, SMOC1, SETX, RPS6KA5, DLK1, SCGB3A2, KCNE2, EFHC1, GABRA2, ZNF101, NAA50, RET, TMBIM1, AR, RGS6, TAGAP, CDYL2, MAEA, POLE, CCDC6, RNF207, IRF5, COL4A2, R3HDM2, VPS35, MICB, CDK2, ABHD16A, DNM3, PDILT, SUGP1
Column: oncotarget-08-85136-s003.xls-Sheet1-Unnamed_57
Caption: genes from our previous work [12], which merges GWAS cataolg and OMIM disease genes (**Supplementary Dataset 1**)

Paper: PMC5689599 (part 2 of 4)
